Paper: PMC6030214 (part 3 of 3)
Source: Rummagene, which extracts columns of genes from supplementary tables. Genes are given as human symbols even where the study used another organism, and not in the table's order.

Column: 41467_2018_5016_MOESM8_ESM.xls-Sheet1-Unnamed_87
Caption: JSD predicted at least one TF in 33 % cell subpopulations in contrast to 8**5**  Supplementary Data 5
Genes (9): GATA1, PRDM16, VDR, FOSB, ATF6B, RORC, GATA2, EGR1, HOXB5

Column: 41467_2018_5016_MOESM8_ESM.xls-Sheet1-Unnamed_89
Caption: JSD predicted at least one TF in 33 % cell subpopulations in contrast to 8**5**  Supplementary Data 5
Genes (9): TCF7, HNF4A, ZFP41, ARID5A, NR0B2, E2F8, IRF8, WDHD1, SATB1

Column: 41467_2018_5016_MOESM8_ESM.xls-Sheet1-Unnamed_90
Caption: JSD predicted at least one TF in 33 % cell subpopulations in contrast to 8**5**  Supplementary Data 5
Genes (9): IRF6, MYCN, HOXB5, BHLHE40, RORA, PBX3, RORC, ZFP57, RARB

Column: 41467_2018_5016_MOESM8_ESM.xls-Sheet1-Unnamed_91
Caption: JSD predicted at least one TF in 33 % cell subpopulations in contrast to 8**5**  Supplementary Data 5
Genes (6): SPIC, SOX6, BMAL1, MAF, HNF4A, NR4A1

Column: 41467_2018_5016_MOESM8_ESM.xls-Sheet1-Unnamed_92
Caption: JSD predicted at least one TF in 33 % cell subpopulations in contrast to 8**5**  Supplementary Data 5
Genes (7): IRF8, SATB1, RXRB, E2F8, PMS1, WDHD1, TCF7

Column: 41467_2018_5016_MOESM8_ESM.xls-Sheet1-Unnamed_93
Caption: JSD predicted at least one TF in 33 % cell subpopulations in contrast to 8**5**  Supplementary Data 5
Genes (9): EVX1, GLI3, SP5, SOHLH2, SIX5, GLI2, PTF1A, CREB3L4, ELF5

Column: 41467_2018_5016_MOESM8_ESM.xls-Sheet1-Unnamed_94
Caption: JSD predicted at least one TF in 33 % cell subpopulations in contrast to 8**5**  Supplementary Data 5
Genes (8): ZIC4, BATF, FOXC2, MYF5, TFAP2C, CDX2, FOXS1, HOXA10

Column: 41467_2018_5016_MOESM8_ESM.xls-Sheet1-Unnamed_95
Caption: JSD predicted at least one TF in 33 % cell subpopulations in contrast to 8**5**  Supplementary Data 5
Genes (10): FOXD3, IRF7, LEF1, TBX3, ZIC3, TBX4, FOXF2, SOX17, IRF6, SOX18

Column: 41467_2018_5016_MOESM8_ESM.xls-Sheet1-Unnamed_96
Caption: JSD predicted at least one TF in 33 % cell subpopulations in contrast to 8**5**  Supplementary Data 5
Genes (9): VDR, SIX1, SP9, TOX2, HOXC8, ID2, HOXB6, LHX6, MSC

Column: 41467_2018_5016_MOESM8_ESM.xls-Sheet1-Unnamed_97
Caption: JSD predicted at least one TF in 33 % cell subpopulations in contrast to 8**5**  Supplementary Data 5
Genes (9): TCFL5, EBF2, ZBTB32, TLX1, SHOX2, RFX3, POU2F3, SOX15, GRHL1

Column: 41467_2018_5016_MOESM8_ESM.xls-Sheet1-Unnamed_98
Caption: JSD predicted at least one TF in 33 % cell subpopulations in contrast to 8**5**  Supplementary Data 5
Genes (8): NEUROG2, SNAI3, HOXD9, TCFL5, TBX22, FOXO3, KLF17, STAT4

Column: 41467_2018_5016_MOESM8_ESM.xls-Sheet1-Unnamed_99
Caption: JSD predicted at least one TF in 33 % cell subpopulations in contrast to 8**5**  Supplementary Data 5
Genes (10): KLF17, PRDM8, NR5A1, TSHZ2, BHLHE22, HOXC10, ZBTB45, RARG, RORB, HOXA7

Column: 41467_2018_5016_MOESM8_ESM.xls-Sheet1-Unnamed_100
Caption: JSD predicted at least one TF in 33 % cell subpopulations in contrast to 8**5**  Supplementary Data 5
Genes (9): HLX, KLF1, NEUROG2, HOXD13, RORB, ONECUT1, NEUROD1, ASCL3, HOXB1

Column: 41467_2018_5016_MOESM8_ESM.xls-Sheet1-Unnamed_101
Caption: JSD predicted at least one TF in 33 % cell subpopulations in contrast to 8**5**  Supplementary Data 5
Genes (10): TEAD2, TBX15, NR1I2, NR5A1, PRDM13, RORB, HOXB8, SNAI3, MYBL1, FOXA3

Column: 41467_2018_5016_MOESM8_ESM.xls-Sheet1-Unnamed_102
Caption: JSD predicted at least one TF in 33 % cell subpopulations in contrast to 8**5**  Supplementary Data 5
Genes (9): TULP2, TBX15, OTX1, POU4F1, PBX3, SOX15, SRY, GRHL2, L3MBTL1

Column: 41467_2018_5016_MOESM8_ESM.xls-Sheet1-Unnamed_103
Caption: JSD predicted at least one TF in 33 % cell subpopulations in contrast to 8**5**  Supplementary Data 5
Genes (10): SOX30, POU2F3, TBXT, ASCL2, KLF14, LMX1B, HELT, ZSCAN10, E2F2, TEAD4

Column: 41467_2018_5016_MOESM8_ESM.xls-Sheet1-Unnamed_104
Caption: JSD predicted at least one TF in 33 % cell subpopulations in contrast to 8**5**  Supplementary Data 5
Genes (8): TAL2, MXD3, NKX2-4, BATF3, SALL4, FOXO1, LBX2, AIRE

Column: 41467_2018_5016_MOESM8_ESM.xls-Sheet1-Unnamed_105
Caption: JSD predicted at least one TF in 33 % cell subpopulations in contrast to 8**5**  Supplementary Data 5
Genes (9): ARID3C, TEAD2, TCF23, PITX2, GATA6, NFE2, NEUROD4, IRX6, ATOH1

Column: 41467_2018_5016_MOESM8_ESM.xls-Sheet1-Unnamed_106
Caption: JSD predicted at least one TF in 33 % cell subpopulations in contrast to 8**5**  Supplementary Data 5
Genes (9): FOXO6, HOXB8, PAX9, TCF7, ZNF296, ETV1, IRX3, PDX1, SALL4

Column: 41467_2018_5016_MOESM8_ESM.xls-Sheet1-Unnamed_107
Caption: JSD predicted at least one TF in 33 % cell subpopulations in contrast to 8**5**  Supplementary Data 5
Genes (10): INSM1, VSX2, HES5, NKX3-1, GSX1, NEUROD4, MYOD1, ZFPM1, TFAP2E, HOXB8

Column: 41467_2018_5016_MOESM8_ESM.xls-Sheet1-Unnamed_108
Caption: JSD predicted at least one TF in 33 % cell subpopulations in contrast to 8**5**  Supplementary Data 5
Genes (10): HOXA1, HSFY2, HOXC5, POU2F3, ESRRB, RFX8, FEZF2, POU4F2, TOX, MEIS2

Column: 41467_2018_5016_MOESM8_ESM.xls-Sheet1-Unnamed_109
Caption: JSD predicted at least one TF in 33 % cell subpopulations in contrast to 8**5**  Supplementary Data 5
Genes (9): MESP1, PRDM13, FOXD2, FEZF2, HOXB7, ZFP42, TULP1, E2F2, TLX2

Column: 41467_2018_5016_MOESM8_ESM.xls-Sheet1-Unnamed_110
Caption: JSD predicted at least one TF in 33 % cell subpopulations in contrast to 8**5**  Supplementary Data 5
Genes (10): HELT, POU1F1, ISX, DLX4, SOX3, SPIC, HMX3, SOX30, TGIF2, TEAD2

Column: 41467_2018_5016_MOESM8_ESM.xls-Sheet1-Unnamed_111
Caption: JSD predicted at least one TF in 33 % cell subpopulations in contrast to 8**5**  Supplementary Data 5
Genes (6): NHLH1, DLX4, PAX7, PHOX2A, HOXC13, FOXD4

Column: 41467_2018_5016_MOESM8_ESM.xls-Sheet1-Unnamed_112
Caption: JSD predicted at least one TF in 33 % cell subpopulations in contrast to 8**5**  Supplementary Data 5
Genes (8): TSHZ2, FOXR2, DMRT3, FIGLA, ZFPM2, GLIS1, FOXP2, NHLH2

Column: 41467_2018_5016_MOESM8_ESM.xls-Sheet1-Unnamed_113
Caption: JSD predicted at least one TF in 33 % cell subpopulations in contrast to 8**5**  Supplementary Data 5
Genes (9): OSR1, FOXO6, MYBL2, FOXP3, HMGB4, GFI1B, SHOX2, TWIST2, POU5F1

Column: 41467_2018_5016_MOESM8_ESM.xls-Sheet1-Unnamed_114
Caption: JSD predicted at least one TF in 33 % cell subpopulations in contrast to 8**5**  Supplementary Data 5
Genes (8): NR4A2, POU6F2, TWIST2, BARHL1, FOXP3, POU1F1, DLX3, FOXA1

Column: 41467_2018_5016_MOESM8_ESM.xls-Sheet1-Unnamed_115
Caption: JSD predicted at least one TF in 33 % cell subpopulations in contrast to 8**5**  Supplementary Data 5
Genes (9): MZF1, NHLH2, IRF4, SP6, POU4F2, EMX1, SATB2, HES7, NEUROD4

Column: 41467_2018_5016_MOESM8_ESM.xls-Sheet1-Unnamed_116
Caption: JSD predicted at least one TF in 33 % cell subpopulations in contrast to 8**5**  Supplementary Data 5
Genes (9): MLXIPL, EBF3, IRF8, NKX2-6, ATF3, ELF4, IKZF1, NR0B2, CEBPA

Column: 41467_2018_5016_MOESM8_ESM.xls-Sheet1-Unnamed_117
Caption: JSD predicted at least one TF in 33 % cell subpopulations in contrast to 8**5**  Supplementary Data 5
Genes (9): HOXC4, RFX5, FOXD1, DMBX1, ASCL2, TOX2, PHOX2B, HOXA1, BHLHA15

Column: 41467_2018_5016_MOESM8_ESM.xls-Sheet1-Unnamed_118
Caption: JSD predicted at least one TF in 33 % cell subpopulations in contrast to 8**5**  Supplementary Data 5
Genes (10): FOXR2, NR2F2, HOXB1, KLF14, EHF, ZSCAN10, HOXD1, SHOX2, PAX6, HOXA7

Column: 41467_2018_5016_MOESM8_ESM.xls-Sheet1-Unnamed_119
Caption: JSD predicted at least one TF in 33 % cell subpopulations in contrast to 8**5**  Supplementary Data 5
Genes (10): DMRTA1, DMRTB1, SOX10, AHRR, ST18, MEF2B, E2F8, TFEB, LCORL, TCF7L2

Column: 41467_2018_5016_MOESM8_ESM.xls-Sheet1-Unnamed_120
Caption: JSD predicted at least one TF in 33 % cell subpopulations in contrast to 8**5**  Supplementary Data 5
Genes (10): NKX2-2, LITAF, CARHSP1, POU5F1, RFX6, ZSCAN5B, SP7, ZFHX4, NKX6-2, NFE2L3

Column: 41467_2018_5016_MOESM8_ESM.xls-Sheet1-Unnamed_121
Caption: JSD predicted at least one TF in 33 % cell subpopulations in contrast to 8**5**  Supplementary Data 5
Genes (10): HAND1, OLIG2, MYT1, CREB3L3, ZNF423, RBPJL, OLIG1, E2F7, MEOX1, MAFF

Column: 41467_2018_5016_MOESM8_ESM.xls-Sheet1-Unnamed_122
Caption: JSD predicted at least one TF in 33 % cell subpopulations in contrast to 8**5**  Supplementary Data 5
Genes (9): LHX9, HOXC10, FEV, TRPS1, ALX1, DLX2, ZBTB7C, GRHL3, NR0B1

Column: 41467_2018_5016_MOESM8_ESM.xls-Sheet1-Unnamed_123
Caption: JSD predicted at least one TF in 33 % cell subpopulations in contrast to 8**5**  Supplementary Data 5
Genes (10): FOSL1, POU4F1, HOXA9, PAX8, MIXL1, PHOX2A, MAFF, ZFP69, ESRRB, E2F2

Column: 41467_2018_5016_MOESM8_ESM.xls-Sheet1-Unnamed_124
Caption: JSD predicted at least one TF in 33 % cell subpopulations in contrast to 8**5**  Supplementary Data 5
Genes (9): RFX6, HIC1, HOXC5, POU4F3, DMRT2, ALX1, GFI1B, MEOX2, PAX9

Column: 41467_2018_5016_MOESM8_ESM.xls-Sheet1-Unnamed_125
Caption: JSD predicted at least one TF in 33 % cell subpopulations in contrast to 8**5**  Supplementary Data 5
Genes (9): NKX2-3, SOX30, NKX6-3, IRF4, LIN28A, HMGB4, FOXJ1, LHX8, ZBTB12

Column: 41467_2018_5016_MOESM8_ESM.xls-Sheet1-Unnamed_126
Caption: JSD predicted at least one TF in 33 % cell subpopulations in contrast to 8**5**  Supplementary Data 5
Genes (9): TBX22, ZBTB42, PRDM14, SNAI1, BSX, HOXB3, HOXD9, TCF21, WT1

Column: 41467_2018_5016_MOESM8_ESM.xls-Sheet1-Unnamed_127
Caption: JSD predicted at least one TF in 33 % cell subpopulations in contrast to 8**5**  Supplementary Data 5
Genes (7): DDIT3, NKX6-3, GCM2, FOSL1, TWIST1, PPARG, BARX2

Column: 41467_2018_5016_MOESM8_ESM.xls-Sheet1-Unnamed_128
Caption: JSD predicted at least one TF in 33 % cell subpopulations in contrast to 8**5**  Supplementary Data 5
Genes (10): RFX6, VAX1, RORC, ESRRB, WT1, HOXD9, HOXA13, HOXD10, CDX1, HES3

Column: 41467_2018_5016_MOESM8_ESM.xls-Sheet1-Unnamed_129
Caption: JSD predicted at least one TF in 33 % cell subpopulations in contrast to 8**5**  Supplementary Data 5
Genes (8): ARID5A, HES6, NR1I3, FOXO3, MESP2, MXD3, PITX1, TBX15

Column: 41467_2018_5016_MOESM8_ESM.xls-Sheet1-Unnamed_130
Caption: JSD predicted at least one TF in 33 % cell subpopulations in contrast to 8**5**  Supplementary Data 5
Genes (10): BARX2, WT1, IKZF3, PRDM1, GLI1, ZSCAN2, ZBTB12, NR5A2, ASCL2, DMRT2

Column: 41467_2018_5016_MOESM8_ESM.xls-Sheet1-Unnamed_131
Caption: JSD predicted at least one TF in 33 % cell subpopulations in contrast to 8**5**  Supplementary Data 5
Genes (9): ESX1, NFATC2, DLX6, FOXP4, CREB3L3, SATB1, HOXD8, POU4F2, PRDM1

Column: 41467_2018_5016_MOESM8_ESM.xls-Sheet1-Unnamed_132
Caption: JSD predicted at least one TF in 33 % cell subpopulations in contrast to 8**5**  Supplementary Data 5
Genes (10): MYOG, SP9, HOXD1, CARHSP1, TLX2, TEAD3, ESR1, RARB, LHX6, SPDEF

Column: 41467_2018_5016_MOESM8_ESM.xls-Sheet1-Unnamed_133
Caption: JSD predicted at least one TF in 33 % cell subpopulations in contrast to 8**5**  Supplementary Data 5
Genes (10): FOXH1, IRX3, INSM1, NRL, MEOX2, GLIS1, TCF23, KLF17, YBX2, SPDEF

Column: 41467_2018_5016_MOESM8_ESM.xls-Sheet1-Unnamed_134
Caption: JSD predicted at least one TF in 33 % cell subpopulations in contrast to 8**5**  Supplementary Data 5
Genes (9): HNF1B, HINFP, LIN28B, MYB, PRDM1, BARX2, FIGLA, NR2E3, RXRG

Column: 41467_2018_5016_MOESM8_ESM.xls-Sheet1-Unnamed_135
Caption: JSD predicted at least one TF in 33 % cell subpopulations in contrast to 8**5**  Supplementary Data 5
Genes (9): NR4A2, NR6A1, NR1H3, GRHL3, RARB, TAL2, GLIS3, SCRT1, HNF1B

Column: 41467_2018_5016_MOESM8_ESM.xls-Sheet1-Unnamed_136
Caption: JSD predicted at least one TF in 33 % cell subpopulations in contrast to 8**5**  Supplementary Data 5
Genes (8): RFX8, PAX2, PROX1, GSX2, IRX5, MYBL1, TBX21, NKX3-1

Column: 41467_2018_5016_MOESM8_ESM.xls-Sheet1-Unnamed_137
Caption: JSD predicted at least one TF in 33 % cell subpopulations in contrast to 8**5**  Supplementary Data 5
Genes (10): KLF14, MNX1, SOX3, KLF1, ZSCAN2, STAT4, HNF1B, HIC1, NR2E1, HNF1A

Column: 41467_2018_5016_MOESM8_ESM.xls-Sheet1-Unnamed_138
Caption: JSD predicted at least one TF in 33 % cell subpopulations in contrast to 8**5**  Supplementary Data 5
Genes (9): IRX6, FOXJ1, CREB3L1, LIN28A, HOXA13, FOXH1, PRRX2, ZNF568, SOX14

Column: 41467_2018_5016_MOESM8_ESM.xls-Sheet1-Unnamed_139
Caption: JSD predicted at least one TF in 33 % cell subpopulations in contrast to 8**5**  Supplementary Data 5
Genes (9): HOXD9, TCF7, FOXI1, LHX1, HES7, KLF14, GLI1, NKX2-3, PROX1

Column: 41467_2018_5016_MOESM8_ESM.xls-Sheet1-Unnamed_141
Caption: JSD predicted at least one TF in 33 % cell subpopulations in contrast to 8**5**  Supplementary Data 5
Genes (8): NFE2, ALX3, CDX2, EBF3, ATOH8, STAT4, MYOG, BSX

Column: 41467_2018_5016_MOESM8_ESM.xls-Sheet1-Unnamed_142
Caption: JSD predicted at least one TF in 33 % cell subpopulations in contrast to 8**5**  Supplementary Data 5
Genes (7): CRX, GBX1, EN2, HOXB13, CEBPE, FOXS1, ZFPM2

Column: 41467_2018_5016_MOESM8_ESM.xls-Sheet1-Unnamed_143
Caption: JSD predicted at least one TF in 33 % cell subpopulations in contrast to 8**5**  Supplementary Data 5
Genes (8): VAX1, ISL2, SNAI3, HMGB4, NR0B2, FEZF1, PAX1, MSGN1

Column: 41467_2018_5016_MOESM8_ESM.xls-Sheet1-Unnamed_144
Caption: JSD predicted at least one TF in 33 % cell subpopulations in contrast to 8**5**  Supplementary Data 5
Genes (24): ZSCAN5B, GCM2, PHOX2A, RAX, HNF1A, SIX6, NOBOX, NR1I3, MAFA, DLX6, ARID3C, HOXC12, PROP1, NKX2-2, HOXC11, GATA1, UBTFL1, NEUROG2, SIM1, BARX1, HAND2, TLX1, SNAI1, PTF1A

Column: 41467_2018_5016_MOESM8_ESM.xls-Sheet1-Unnamed_145
Caption: JSD predicted at least one TF in 33 % cell subpopulations in contrast to 8**5**  Supplementary Data 5
Genes (9): MEF2B, ASCL4, MEOX1, SOX18, BARHL2, FOXA3, CDX4, LIN28B, GBX2

Column: 41467_2018_5016_MOESM8_ESM.xls-Sheet1-Unnamed_146
Caption: JSD predicted at least one TF in 33 % cell subpopulations in contrast to 8**5**  Supplementary Data 5
Genes (8): ALX1, SOX3, PRDM14, REXO2, INSM2, POU4F3, TBX19, PRRX2

Column: 41467_2018_5016_MOESM8_ESM.xls-Sheet1-Unnamed_148
Caption: JSD predicted at least one TF in 33 % cell subpopulations in contrast to 8**5**  Supplementary Data 5
Genes (7): MSC, ZBTB46, TWIST2, SHOX2, LHX6, NEUROG1, LHX8

Column: 41467_2018_5016_MOESM8_ESM.xls-Sheet1-Unnamed_149
Caption: JSD predicted at least one TF in 33 % cell subpopulations in contrast to 8**5**  Supplementary Data 5
Genes (10): IRF8, ZEB1, PLOD1, ZIK1, ZEB2, IRF4, PAX3, ISL1, SPIB, SPI1

Column: 41467_2018_5016_MOESM8_ESM.xls-Sheet1-Unnamed_150
Caption: JSD predicted at least one TF in 33 % cell subpopulations in contrast to 8**5**  Supplementary Data 5
Genes (9): BATF, PAX2, DRGX, ZNF250, BATF3, DMRT2, OLIG3, HHEX, ARNT2

Column: 41467_2018_5016_MOESM8_ESM.xls-Sheet1-Unnamed_151
Caption: JSD predicted at least one TF in 33 % cell subpopulations in contrast to 8**5**  Supplementary Data 5
Genes (7): VAX2, INSM1, ATP8A2, FIGLA, NR1H4, FEV, VSX2

Column: 41467_2018_5016_MOESM8_ESM.xls-Sheet1-Unnamed_152
Caption: JSD predicted at least one TF in 33 % cell subpopulations in contrast to 8**5**  Supplementary Data 5
Genes (7): PPARG, POU3F4, HOXD9, CERS4, TCFL5, HEY2, ESRRG

Column: 41467_2018_5016_MOESM8_ESM.xls-Sheet1-Unnamed_153
Caption: JSD predicted at least one TF in 33 % cell subpopulations in contrast to 8**5**  Supplementary Data 5
Genes (10): ZSCAN2, NKX2-4, FOXD1, POU4F2, SPDEF, ETV4, GSX2, EVX2, ASCL5, PITX1

Column: 41467_2018_5016_MOESM8_ESM.xls-Sheet1-Unnamed_154
Caption: JSD predicted at least one TF in 33 % cell subpopulations in contrast to 8**5**  Supplementary Data 5
Genes (33): CERS3, GCM2, FOXD3, MLXIPL, NHLH1, SOX2, HOXB6, MEOX1, ZBTB8B, ZFHX4, GRHL3, NKX2-4, MSC, PAX2, HOXD10, LBX2, CDX2, DRGX, MAFA, FOXN4, NKX2-2, SALL2, PAX3, NKX6-2, BARHL1, VSX2, NKX6-1, ZIM2, LHX2, MYT1, HES6, PRDM6, SP8

Column: 41467_2018_5016_MOESM8_ESM.xls-Sheet1-Unnamed_155
Caption: JSD predicted at least one TF in 33 % cell subpopulations in contrast to 8**5**  Supplementary Data 5
Genes (41): EVX1, NOTO, HOXB13, SOX17, NKX1-2, HAND1, POU4F1, SOX5, BHLHE41, MAEL, E2F8, ZNF215, ST18, ARID3C, OLIG1, UNCX, EBF3, ZNF366, DMRTB1, LHX8, TFAP2A, PITX3, KLF14, OSR2, PTF1A, FOXL2, POU1F1, TP73, TLX3, ZNF695, OTX2, ETV7, SCRT1, PAX1, DACH2, PAX4, RFX8, DPRX, MNDA, HOXB5, ZNF367

Column: 41467_2018_5016_MOESM8_ESM.xls-Sheet1-Unnamed_156
Caption: JSD predicted at least one TF in 33 % cell subpopulations in contrast to 8**5**  Supplementary Data 5
Genes (76): SKOR1, CSDC2, GLI3, MYF6, RFX6, HOXC12, PROX1, TBX10, ALX3, HMX3, NRG1, FOXA3, HOXA11, PBX2, ZNF679, TFCP2L1, HOXB1, ZIC1, NKX2-1, NANOG, GATA2, ZSCAN1, BCL6B, HOXB9, ZSCAN4, HOXA4, IRF6, GLI2, HOXD13, TAL1, NR5A1, SOX7, DMRT1, HOXC11, PIR, RARB, OTP, FOXE3, MYCN, SCRT2, ZNF775, VGLL2, GJA9, SMAD6, SP5, TBX1, AIRE, ZNF479, DUXA, HOXB7, LHX6, LHX3, KLF17, TP63, SOX18, ZNF676, HOXA13, TPRX1, FOXI2, FEZF2, NKX3-2, SP6, ZNF547, HESX1, GATA1, TEAD3, FHL5, ZIM3, HOXC5, SIM1, PEG3, ZNF98, BATF2, LMCD1, DMRTA2, ZNF488

Column: 41467_2018_5016_MOESM8_ESM.xls-Sheet1-Unnamed_157
Caption: JSD predicted at least one TF in 33 % cell subpopulations in contrast to 8**5**  Supplementary Data 5
Genes (13): FOXD4, FOXO6, LMX1A, ZIC3, CEBPE, VGLL1, HEYL, PRDM12, ASCL2, ZNF648, HSF2BP, IRX5, RORB

Column: 41467_2018_5016_MOESM8_ESM.xls-Sheet1-Unnamed_158
Caption: JSD predicted at least one TF in 33 % cell subpopulations in contrast to 8**5**  Supplementary Data 5
Genes (10): GBX2, MYF6, FOXD4L3, HOXC11, SSX1, IFNB1, SP9, MEF2B, EVX1, POU3F3

Column: 41467_2018_5016_MOESM8_ESM.xls-Sheet1-Unnamed_159
Caption: JSD predicted at least one TF in 33 % cell subpopulations in contrast to 8**5**  Supplementary Data 5
Genes (10): FOXR2, HOXB8, DBX1, TFAP2B, SOX3, FERD3L, OTP, SOHLH2, BHLHE23, MYF5

Column: 41467_2018_5016_MOESM8_ESM.xls-Sheet1-Unnamed_160
Caption: JSD predicted at least one TF in 33 % cell subpopulations in contrast to 8**5**  Supplementary Data 5
Genes (10): HOXC10, GATA4, RBPJL, POU4F1, PTF1A, PITX2, ZIC3, ZIC1, TBX22, CSRP3

Column: 41467_2018_5016_MOESM8_ESM.xls-Sheet1-Unnamed_161
Caption: JSD predicted at least one TF in 33 % cell subpopulations in contrast to 8**5**  Supplementary Data 5
Genes (10): POU3F1, SALL1, PAX4, NKX6-3, POU4F3, ZNF541, ARID3C, ZIC5, DMRT3, VSX1

Column: 41467_2018_5016_MOESM8_ESM.xls-Sheet1-Unnamed_162
Caption: JSD predicted at least one TF in 33 % cell subpopulations in contrast to 8**5**  Supplementary Data 5
Genes (10): NEUROG2, HMGB4, HMX2, BARX2, VGLL1, NR1H4, TPRX1, GCM1, NOTO, MESP2

Column: 41467_2018_5016_MOESM8_ESM.xls-Sheet1-Unnamed_163
Caption: JSD predicted at least one TF in 33 % cell subpopulations in contrast to 8**5**  Supplementary Data 5
Genes (10): IL31RA, HOXD1, NKX2-3, HOXD9, PRDM1, BCL6B, SOX17, ZNF114, SOX18, ERG

Column: 41467_2018_5016_MOESM8_ESM.xls-Sheet1-Unnamed_164
Caption: JSD predicted at least one TF in 33 % cell subpopulations in contrast to 8**5**  Supplementary Data 5
Genes (10): AFF3, ZNF699, KLF17, PRDM14, ISX, HOXD10, HELT, ANHX, ZNF782, TLX3

Column: 41467_2018_5016_MOESM8_ESM.xls-Sheet1-Unnamed_165
Caption: JSD predicted at least one TF in 33 % cell subpopulations in contrast to 8**5**  Supplementary Data 5
Genes (10): ANKRD30A, ZNF560, NPAS4, ZNF233, NANOG, HOXD11, ETV1, HOXA13, TBC1D26, ZNF80

Column: 41467_2018_5016_MOESM8_ESM.xls-Sheet1-Unnamed_166
Caption: JSD predicted at least one TF in 33 % cell subpopulations in contrast to 8**5**  Supplementary Data 5
Genes (10): SNAI3, BATF, ZNF879, GATA1, GFI1B, GATA2, IKZF3, TBX18, ZNF850, LYL1

Column: 41467_2018_5016_MOESM8_ESM.xls-Sheet1-Unnamed_167
Caption: JSD predicted at least one TF in 33 % cell subpopulations in contrast to 8**5**  Supplementary Data 5
Genes (10): AIM2, SP140, ZNF705A, ASCL4, MNDA, IRF4, IRF8, BATF3, SPI1, TFEC

Column: 41467_2018_5016_MOESM8_ESM.xls-Sheet1-Unnamed_168
Caption: JSD predicted at least one TF in 33 % cell subpopulations in contrast to 8**5**  Supplementary Data 5
Genes (10): HOXC5, FOXF2, IRX4, CDX1, HOXA1, HOXA7, PRRX1, TWIST2, FOXS1, MEOX2

Column: 41467_2018_5016_MOESM8_ESM.xls-Sheet1-Unnamed_169
Caption: JSD predicted at least one TF in 33 % cell subpopulations in contrast to 8**5**  Supplementary Data 5
Genes (60): YBX2, ZNF19, MSX1, ZNF48, NRG1, CRYM, ZNF559-ZNF177, BRD1, PROX2, ZNF530, PROX1, EBF3, MAFK, ZNF419, SOX11, MTA1, ZNF75D, ZBTB45, HOXB9, TRIM58, MAP3K10, SHOX2, ZBTB26, ZNF813, HOXA4, DMRT3, HNF4G, ZNF563, ZNF205, FOXA1, HSF5, ZFP1, FOXP2, GATA2, DLX5, ZNF417, LMO1, ESR2, DLX3, MEF2B, DMRT1, LHX4, ZNF860, ZNF215, LHX6, NANOG, ZNF575, GLI1, DMRTA2, SIX1, ZNF836, ZFP41, ZNF541, TUB, MESP1, FOXF2, ZNF99, ZNF324B, ZNF776, NR3C2

Column: 41467_2018_5016_MOESM8_ESM.xls-Sheet1-Unnamed_170
Caption: JSD predicted at least one TF in 33 % cell subpopulations in contrast to 8**5**  Supplementary Data 5
Genes (176): ZNF208, RHOXF1, ZNF416, HES4, ARID3B, ZNF671, ZNF296, TBX18, JDP2, HLX, BHLHE22, ZNF775, MIXL1, ZNF366, NFATC1, EBF2, ZNF749, ZNF256, KCNIP3, ZNF774, ACTN2, ZNF611, MSX2, ZNF768, IL31RA, ZNF17, ZBTB39, ZNF684, ZNF517, POU5F2, ZNF688, ZNF564, ZBTB16, ZNF18, GMEB1, SOX6, HSF4, FOXD2, RORC, HLF, TFEB, BATF2, POU6F2, ZNF273, GLI2, PPARD, MKX, ZNF578, POU6F1, ZBTB14, ZFP69B, ZNF282, E2F1, ZNF287, NR1D1, NFE2L3, CCDC169-SOHLH2, SNAI1, ZKSCAN7, FOXS1, TOX3, ZNF782, ARX, ZNF878, TWIST2, ALX1, FGF2, HOXB7, ZNF784, ZNF423, POU2F2, ZNF497, E2F7, FOXO6, ZFP42, SOX30, CSDC2, PBX4, GLI4, TSC22D4, ESRRB, ZNF219, HOXA7, ZNF174, HTATIP2, PPARG, ZNF579, ZNF777, PITX2, ZKSCAN4, ZNF175, ZNF319, ZFP2, PRRX2, HOXC6, EBF4, HOXA5, RFX6, SPDEF, ZNF786, SATB2, ZXDA, NR6A1, ZNF155, HOXA9, ZNF77, FOXE1, ATF5, PGR, ZSCAN20, ZNF157, ZNF367, ZNF696, HOXA2, WIZ, TCF23, ZNF444, E2F2, ZSCAN25, AFF2, PRDM6, ZNF214, ZNF169, TAL1, HSFX2, ZNF525, ZNF846, ZKSCAN3, MEIS3, C2, TBX6, ZNF667, OTX1, DMBX1, MYT1L, TCFL5, DTX1, ZNF154, CITED2, GSC, ZNF610, PRKCB, ZNF257, HOXB6, SOX10, ABRA, TCF19, FOXD4L4, FOXO4, PKNOX2, KLF14, FOXL2, MYBL2, RORB, CARM1, LHX9, NKX6-2, BARX1, ZNF212, ZFPM1, TEAD4, L3MBTL1, ZNF425, DUX4, ZXDB, VGLL1, ZBTB47, ETV2, HES2, ZNF676, ZNF540, ONECUT2, OVOL2, CDIP1, CUX2, ZBTB42

Column: 41467_2018_5016_MOESM8_ESM.xls-Sheet1-Unnamed_171
Caption: JSD predicted at least one TF in 33 % cell subpopulations in contrast to 8**5**  Supplementary Data 5
Genes (14): FOXN1, SOX14, HOXB1, KLF17, CEBPE, KDM5D, HNF4G, ONECUT3, SLC26A3, TBX10, ZNF705A, PITX3, NKX2-8, DRGX

Column: 41467_2018_5016_MOESM8_ESM.xls-Sheet1-Unnamed_172
Caption: JSD predicted at least one TF in 33 % cell subpopulations in contrast to 8**5**  Supplementary Data 5
Genes (10): EVX2, VGLL1, ABRA, TLX1, TLX3, POU1F1, TBX4, HMGB4, ANHX, ZGLP1

Column: 41467_2018_5016_MOESM8_ESM.xls-Sheet1-Unnamed_173
Caption: JSD predicted at least one TF in 33 % cell subpopulations in contrast to 8**5**  Supplementary Data 5
Genes (11): PAX7, SKOR2, ZNF705G, VGLL2, NEUROD2, FERD3L, CDX4, DPRX, POU5F2, RAX, ASCL3

Column: 41467_2018_5016_MOESM8_ESM.xls-Sheet1-Unnamed_174
Caption: JSD predicted at least one TF in 33 % cell subpopulations in contrast to 8**5**  Supplementary Data 5
Genes (10): FHL5, LEUTX, ZNF831, POU4F2, RAX2, ZSCAN4, SOX21, NEUROD1, BSX, SCRT2

Column: 41467_2018_5016_MOESM8_ESM.xls-Sheet1-Unnamed_175
Caption: JSD predicted at least one TF in 33 % cell subpopulations in contrast to 8**5**  Supplementary Data 5
Genes (10): ZNF366, MEOX1, SP6, LYL1, SOX18, SOX7, ERG, TAL1, MEOX2, TFEC

Column: 41467_2018_5016_MOESM8_ESM.xls-Sheet1-Unnamed_176
Caption: JSD predicted at least one TF in 33 % cell subpopulations in contrast to 8**5**  Supplementary Data 5
Genes (10): VSX1, LBX2, MAFB, WNT4, SCRT1, OSR1, ZNF469, SPDEF, ANKRD1, OLIG2

Column: 41467_2018_5016_MOESM8_ESM.xls-Sheet1-Unnamed_177
Caption: JSD predicted at least one TF in 33 % cell subpopulations in contrast to 8**5**  Supplementary Data 5
Genes (10): POU2AF1, GATA1, TFAP2D, GFI1B, ZNF224, NKX2-5, BCL3, NKX6-3, ARID3C, ZNF221

Column: 41467_2018_5016_MOESM8_ESM.xls-Sheet1-Unnamed_178
Caption: JSD predicted at least one TF in 33 % cell subpopulations in contrast to 8**5**  Supplementary Data 5
Genes (10): KLF15, GCM2, SHOX, TCF23, AR, CIITA, ZNF836, EGR3, EGR4, HOXD10

Column: 41467_2018_5016_MOESM8_ESM.xls-Sheet1-Unnamed_179
Caption: JSD predicted at least one TF in 33 % cell subpopulations in contrast to 8**5**  Supplementary Data 5
Genes (10): POU5F2, IRX6, ZNF729, ZNF705D, ZNF705B, ANKRD1, SPIC, POU5F1, PROX2, BHLHA9

Column: 41467_2018_5016_MOESM8_ESM.xls-Sheet1-Unnamed_180
Caption: JSD predicted at least one TF in 33 % cell subpopulations in contrast to 8**5**  Supplementary Data 5
Genes (10): FOXD4L1, SHOX, NPAS4, HOXB1, ALX4, NR1I3, MNX1, ZNF716, ZSCAN4, NEUROD1

Column: 41467_2018_5016_MOESM8_ESM.xls-Sheet1-Unnamed_181
Caption: JSD predicted at least one TF in 33 % cell subpopulations in contrast to 8**5**  Supplementary Data 5
Genes (59): ETV3L, HNF4G, MYOG, ZIM3, LHX5, POU3F3, FOXB2, RAX, SOX2, HMX3, NKX2-4, BARHL1, TBX4, OLIG3, ESRRB, GRHL2, HOXA9, FOXI1, NEUROG2, EN2, GCM1, TBX10, VAX2, FOXC2, NKX6-1, CREB3L3, ASCL5, SOX21, GSC2, ZBED2, TBR1, ZNF831, TBX20, LBX1, EOMES, LMX1A, FOXD3, SCRT2, HELT, VGLL2, ZNF683, FOXN1, DRGX, FOXB1, ARID3C, CDX4, DBX1, SP9, ZNF705G, NEUROG3, RAX2, BARHL2, GTF2A1L, NKX1-1, NEUROD4, EVX2, HOXC12, ONECUT1, ISX

Column: 41467_2018_5016_MOESM8_ESM.xls-Sheet1-Unnamed_182
Caption: JSD predicted at least one TF in 33 % cell subpopulations in contrast to 8**5**  Supplementary Data 5
Genes (10): ZFP57, HOXA5, HOXA4, SOX7, ERG, RFX8, HMGA2, HOXA2, HIVEP2, FLI1

Column: 41467_2018_5016_MOESM8_ESM.xls-Sheet1-Unnamed_183
Caption: JSD predicted at least one TF in 33 % cell subpopulations in contrast to 8**5**  Supplementary Data 5
Genes (10): CITED1, SOX9, MLXIPL, ZBTB7C, CSDC2, POU2AF1, HES7, ZNF536, EGR3, HR

Column: 41467_2018_5016_MOESM8_ESM.xls-Sheet1-Unnamed_184
Caption: JSD predicted at least one TF in 33 % cell subpopulations in contrast to 8**5**  Supplementary Data 5
Genes (10): HNF4A, FOXL1, MEOX1, ZNF224, TGFB1I1, OSR1, RIPK3, HOXD10, LHX9, TCF23

Column: 41467_2018_5016_MOESM8_ESM.xls-Sheet1-Unnamed_185
Caption: JSD predicted at least one TF in 33 % cell subpopulations in contrast to 8**5**  Supplementary Data 5
Genes (10): JDP2, MYBBP1A, KLF15, ESRRG, MSX1, GFI1B, FOXO4, MAFB, ZNF865, ZSCAN1
